Gene lists read by software from the paper's tables and supplementary files (Rummagene). Names were converted to human gene symbols, whatever the organism studied; row order is not kept.

Genes (1617): AADAT, AARD, AARS2, AASS, ABAT, ABCA13, ABCA8, ABCA9, ABCB10, ABCB6, ABCB7, ABCB8, ABCC12, ABCD1, ABCD3, ABCE1, ABCF2, ABCG2, ABHD10, ABHD11, ABHD16A, ACAA1, ACAA2, ACACB, ACAD10, ACAD11, ACAD8, ACAD9, ACADL, ACADM, ACADS, ACADSB, ACADVL, ACAT1, ACBD3, ACLY, ACO2, ACOD1, ACOT1, ACOT13, ACOT2, ACOT7, ACOT8, ACOT9, ACP6, ACSF2, ACSF3, ACSL1, ACSL3, ACSL4, ACSL5, ACSL6, ACSM1, ACSM2A, ACSM2B, ACSM3, ACSM4, ACSM5, ACSM6, ACSS1, ACSS3, ACTB, ACTN1, ACYP2, ADCK1, ADCK2, ADCK5, ADCY10, ADGB, ADGRL2, ADHFE1, ADO, ADPRS, AFG1L, AFG2A, AFG3L2, AGK, AGMAT, AGPAT4, AGPAT5, AGXT, AGXT2, AIFM1, AIFM3, AK2, AK3, AK4, AKAP1, AKAP10, AKR1B1, AKR1B15, AKR1C4, AKR7A2, AKT1, ALAS1, ALAS2, ALDH18A1, ALDH1B1, ALDH1L1, ALDH1L2, ALDH2, ALDH3A2, ALDH4A1, ALDH5A1, ALDH6A1, ALDH7A1, ALDH9A1, ALG5, ALKBH1, ALKBH3, ALKBH7, AMACR, AMBRA1, AMPD2, AMT, ANGEL2, ANKRD44, ANKRD61, ANTKMT, ANXA1, ANXA10, ANXA2, ANXA6, AP2B1, AP2M1, APEX1, APEX2, APOO, APOOL, APTX, ARG1, ARG2, ARGLU1, ARL2, ARL2BP, ARL8B, ARMC1, ARMC10, ARMCX1, ARMCX2, ARMCX3, ARMS2, ASAH1, ASAH2, ASB9, ASPDH, ASPNAT, ASS1, ATAD1, ATAD3A, ATAD3B, ATCAY, ATG2B, ATG4D, ATIC, ATP13A1, ATP5F1A, ATP5F1B, ATP5F1C, ATP5F1D, ATP5F1E, ATP5IF1, ATP5MC1, ATP5MC2, ATP5MC3, ATP5ME, ATP5MF, ATP5MG, ATP5MGL, ATP5MJ, ATP5MK, ATP5PB, ATP5PD, ATP5PF, ATP5PO, ATP6V1A, ATP7B, ATPAF1, ATPAF2, ATPSCKMT, ATRNL1, AUH, AURKAIP1, BAD, BAG2, BAG5, BAIAP3, BAK1, BAX, BBC3, BBOX1, BCAT1, BCAT2, BCKDHA, BCKDHB, BCKDK, BCL2, BCL2L1, BCL2L13, BCLAF3, BCO2, BCS1L, BDH1, BLID, BLOC1S1, BLOC1S2, BLTP3A, BLTP3B, BNIP1, BNIP3, BNIP3L, BOLA1, BOLA3, BPHL, BPNT1, BRI3BP, BRINP3, BSG, C14orf119, C15orf61, C15orf62, C19orf12, C1QBP, C2orf69, C5orf63, C6orf136, C8orf82, CA5A, CA5B, CALR, CALU, CANX, CAPN10, CAPRIN2, CARD19, CARS2, CBR4, CCDC127, CCDC182, CCDC191, CCDC51, CCDC90B, CCS, CCT6A, CCT7, CD38, CDC25C, CDIPT, CDK1, CDK5RAP1, CEBPZOS, CEND1, CEP89, CERK, CFAP91, CHCHD1, CHCHD10, CHCHD2, CHCHD3, CHCHD4, CHCHD5, CHCHD6, CHCHD7, CHDH, CIBAR1, CIMAP2, CISD1, CISD2, CISD3, CKMT1A, CKMT1B, CKMT2, CLIC1, CLIC4, CLIC5, CLPB, CLPP, CLPX, CLTC, CLUH, CLYBL, CMC1, CMC2, CMC4, CMPK2, CNKSR3, CNP, CNPY2, COA1, COA3, COA4, COA5, COA6, COA7, COA8, COASY, COMT, COMTD1, COQ10A, COQ10B, COQ2, COQ3, COQ4, COQ5, COQ6, COQ7, COQ8A, COQ8B, COQ9, COX10, COX11, COX14, COX15, COX16, COX17, COX18, COX19, COX20, COX4I1, COX4I2, COX5A, COX5B, COX6A1, COX6A2, COX6B1, COX6B2, COX6C, COX7A1, COX7A2, COX7A2L, COX7B, COX7B2, COX7C, COX8A, COX8C, COXFA4, COXFA4L2, CPOX, CPS1, CPT1A, CPT1B, CPT2, CRACDL, CRAT, CREB1, CRLS1, CRY1, CRYAB, CRYZ, CS, CSE1L, CSKMT, CTPS2, CTU1, CTU2, CUEDC1, CUL2, CUTA, CYB5A, CYB5B, CYB5R1, CYB5R3, CYBC1, CYC1, CYCS, CYP11A1, CYP11B1, CYP11B2, CYP1A1, CYP24A1, CYP27A1, CYP27B1, D2HGDH, DACT2, DAOA, DAP3, DARS2, DBI, DBT, DCAF5, DCAKD, DCXR, DDIT4, DDOST, DDT, DDX28, DDX3X, DECR1, DELE1, DENND2D, DEPP1, DEPTOR, DGLUCY, DGUOK, DHFR2, DHODH, DHRS1, DHRS2, DHRS3, DHRS4, DHRS7, DHRS7B, DHTKD1, DHX30, DHX32, DIABLO, DISC1, DLAT, DLD, DLST, DMAC1, DMAC2, DMAC2L, DMGDH, DMPK, DNA2, DNAAF9, DNAJA1, DNAJA3, DNAJC11, DNAJC15, DNAJC19, DNAJC28, DNAJC30, DNAJC4, DNAJC5, DNLZ, DNM1L, DNM3, DNMT1, DNMT3A, DOCK8, DOK4, DOK6, DPYSL4, DTNB, DTYMK, DUS2, DUSP18, DUSP21, DUSP26, DUT, EARS2, ECH1, ECHDC1, ECHDC2, ECHDC3, ECHS1, ECI1, ECI2, ECSIT, EEF1B2, EEF1G, EEF2, EFHD1, EIF4EBP2, ELAC2, EMC2, EMC8, ENDOG, ENO1, ENOSF1, ENTREP2, EPDR1, EPRS1, ERAL1, ERCC6L2, ESR2, ESYT1, ETF1, ETFA, ETFB, ETFBKMT, ETFDH, ETFRF1, ETHE1, EVI5L, EXD2, EXOG, FAAH, FADS1, FADS2, FAHD1, FAHD2A, FAHD2B, FAM162A, FAM171B, FAM185A, FAM194C, FAM222A, FANCG, FARS2, FASTK, FASTKD1, FASTKD2, FASTKD3, FASTKD4, FASTKD5, FBXL12, FBXL4, FBXO17, FDPS, FDX1, FDX2, FDXR, FECH, FEN1, FGFR1OP2, FH, FHIT, FHL1, FIS1, FKBP10, FKBP11, FKBP2, FKBP4, FKBP8, FLAD1, FLVCR1, FMC1, FOXRED1, FPGS, FSIP2, FTH1, FTL, FTMT, FUNDC1, FUNDC2, FXN, G0S2, GADD45GIP1, GALK2, GANAB, GAPDH, GATB, GATC, GATD3, GATM, GCAT, GCDH, GCSH, GDAP1, GDAP1L1, GDPD1, GFER, GFM1, GFM2, GGPS1, GHITM, GJA1, GK, GK2, GLDC, GLOD4, GLOD5, GLRX2, GLRX5, GLS, GLS2, GLUD1, GLUD2, GLUL, GLYAT, GLYCTK, GM2A, GMFB, GMPPB, GMPR, GNB1, GNG5, GOLPH3, GOT2, GPAM, GPAT2, GPD1, GPD2, GPT2, GPX1, GPX4, GRAMD4, GRHPR, GRPEL1, GRPEL2, GRSF1, GSE1, GSR, GSTA4, GSTK1, GSTM4, GSTP1, GSTZ1, GTPBP10, GTPBP3, GTPBP6, GTPBP8, GUF1, GUK1, HACD3, HACL2, HADH, HADHA, HADHB, HAGH, HARS2, HAX1, HCCS, HDDC2, HDHD3, HDHD5, HEATR1, HEATR6, HEBP1, HELZ2, HEMK1, HIBADH, HIBCH, HIGD1A, HIGD2A, HINT2, HK1, HK2, HK3, HKDC1, HMGCL, HMGCS2, HNRNPK, HOGA1, HPDL, HRK, HSCB, HSD17B10, HSD17B8, HSD3B2, HSDL1, HSDL2, HSP90AA1, HSP90AB1, HSP90B1, HSPA1A, HSPA5, HSPA8, HSPA9, HSPB1, HSPD1, HSPE1, HTD2, HTRA2, HYOU1, IARS2, IBA57, ICA1L, IDE, IDH1, IDH2, IDH3A, IDH3B, IDH3G, IDNK, IER5L, IFI27, IFI6, IFIT3, IMMP1L, IMMP2L, IMMT, IMPA2, ISCA1, ISCA2, ISCU, ISOC2, ITGA3, IVD, KARS1, KCNJ1, KCNJ11, KCNMA1, KGD4, KIAA0930, KIAA1191, KIAA2013, KIF1B, KLHDC9, KLHL29, KLK6, KMO, KRT5, KYAT1, KYAT3, L2HGDH, LACTB, LACTB2, LAMC1, LAMTOR3, LAP3, LARS2, LDHD, LETM1, LETM2, LETMD1, LIAS, LIG3, LIPT1, LIPT2, LMAN1, LONP1, LRPPRC, LRRC10, LRRC24, LRRC28, LRRC59, LRRK1, LRRK2, LSS, LYPLA1, LYPLAL1, LYRM1, LYRM2, LYRM4, LYRM7, LYRM9, LYSMD2, M1AP, MACROD1, MAIP1, MALSU1, MAOA, MAOB, MAPK1, MAPK11, MAPK12, MAPK3, MARS2, MAVS, MCAT, MCCC1, MCCC2, MCCD1, MCEE, MCL1, MCU, MCUB, MCUR1, MDH2, ME2, ME3, MECR, METAP1D, METTL15, METTL17, METTL8, METTL9, MFF, MFN1, MFN2, MGARP, MGME1, MGST1, MGST3, MICOS10, MICOS13, MICU1, MICU2, MICU3, MIEF1, MIEF2, MIGA1, MIGA2, MIMS1, MIMS2, MIPEP, MISO1, MIX23, MLEC, MLX, MLXIP, MLYCD, MMAA, MMAB, MMACHC, MMADHC, MMUT, MOBP, MOCS1, MOGS, MORN1, MPC1, MPC2, MPG, MPST, MPV17, MPV17L2, MRM1, MRM2, MRM3, MRPL1, MRPL10, MRPL11, MRPL12, MRPL13, MRPL14, MRPL15, MRPL16, MRPL17, MRPL18, MRPL19, MRPL2, MRPL20, MRPL21, MRPL22, MRPL23, MRPL24, MRPL27, MRPL28, MRPL3, MRPL30, MRPL32, MRPL33, MRPL34, MRPL35, MRPL36, MRPL37, MRPL38, MRPL39, MRPL4, MRPL40, MRPL41, MRPL42, MRPL43, MRPL44, MRPL45, MRPL46, MRPL47, MRPL48, MRPL49, MRPL50, MRPL51, MRPL52, MRPL53, MRPL54, MRPL55, MRPL57, MRPL58, MRPL9, MRPS10, MRPS11, MRPS12, MRPS14, MRPS15, MRPS16, MRPS17, MRPS18A, MRPS18B, MRPS18C, MRPS2, MRPS21, MRPS22, MRPS23, MRPS24, MRPS25, MRPS26, MRPS27, MRPS28, MRPS30, MRPS31, MRPS33, MRPS34, MRPS35, MRPS5, MRPS6, MRPS7, MRPS9, MRRF, MRS2, MSRA, MSRB2, MSRB3, MSTO1, MT-ATP6, MT-ATP8, MT-CO1, MT-CO2, MT-CO3, MT-CYB, MT-ND1, MT-ND2, MT-ND3, MT-ND4, MT-ND4L, MT-ND5, MT-ND6, MTCH1, MTCH2, MTCP1, MTERF1, MTERF2, MTERF3, MTERF4, MTFMT, MTFP1, MTFR1, MTFR1L, MTFR2, MTG1, MTG2, MTHFD1, MTHFD1L, MTHFD2, MTHFD2L, MTHFS, MTIF2, MTIF3, MTO1, MTPAP, MTRES1, MTRF1, MTRF1L, MTRFR, MTX1, MTX2, MTX3, MUL1, MUTYH, MYCBP, MYG1, MYH10, MYH9, MYL10, MYL6, MYO19, MYOM2, NADK2, NAGS, NAPG, NARS2, NAV2, NAXD, NAXE, NBR1, NDUFA1, NDUFA10, NDUFA11, NDUFA12, NDUFA13, NDUFA2, NDUFA3, NDUFA5, NDUFA6, NDUFA7, NDUFA8, NDUFA9, NDUFAB1, NDUFAF1, NDUFAF2, NDUFAF3, NDUFAF4, NDUFAF5, NDUFAF6, NDUFAF7, NDUFAF8, NDUFB1, NDUFB10, NDUFB11, NDUFB2, NDUFB3, NDUFB4, NDUFB5, NDUFB6, NDUFB7, NDUFB8, NDUFB9, NDUFC1, NDUFC2, NDUFS1, NDUFS2, NDUFS3, NDUFS4, NDUFS5, NDUFS6, NDUFS7, NDUFS8, NDUFV1, NDUFV2, NDUFV3, NEU4, NFS1, NFU1, NGB, NGRN, NIF3L1, NIPSNAP1, NIPSNAP2, NIPSNAP3A, NIPSNAP3B, NIT1, NIT2, NKTR, NLN, NLRX1, NME1, NME1-NME2, NME3, NME4, NME6, NMNAT3, NNT, NOA1, NOL3, NOL7, NOMO1, NOX4, NQO1, NR3C1, NSUN3, NSUN4, NT5DC2, NT5DC3, NT5M, NUBPL, NUCB2, NUDT13, NUDT19, NUDT2, NUDT6, NUDT8, NUDT9, OAS1, OAT, OCIAD1, OCIAD2, OGDH, OGDHL, OGG1, OGT, OMA1, OPA1, OPA3, OSGEPL1, OTC, OTULIN, OTX2, OXA1L, OXCT1, OXCT2, OXLD1, OXNAD1, OXR1, OXSM, P2RY1, P2RY12, P4HA1, P4HB, PABPC5, PACS2, PAICS, PAIP2B, PAK5, PAM16, PANK2, PAPSS1, PAPSS2, PARK7, PARL, PARP1, PARS2, PC, PCBD2, PCCA, PCCB, PCK2, PCMT1, PDE12, PDE2A, PDF, PDHA1, PDHA2, PDHB, PDHX, PDIA3, PDK1, PDK2, PDK3, PDK4, PDP1, PDP2, PDPR, PDSS1, PDSS2, PET100, PET117, PGAM5, PGAP4, PGK1, PGRMC2, PGS1, PHB1, PHB2, PHKA1, PHYHIPL, PHYKPL, PIF1, PIN4, PINK1, PISD, PITRM1, PJVK, PKM, PLD6, PLGRKT, PLIN5, PLPBP, PMAIP1, PMPCA, PMPCB, PNKD, PNKP, PNPLA4, PNPLA8, PNPO, PNPT1, POLDIP2, POLG, POLG2, POLRMT, POR, PPA2, PPIB, PPIF, PPM1K, PPOX, PPP1CC, PPP1R12B, PPP1R14A, PPP1R15A, PPP1R27, PPTC7, PRDX1, PRDX2, PRDX3, PRDX4, PRDX5, PRDX6, PRELID1, PRELID2, PRELID3A, PRELID3B, PREPL, PRIMPOL, PRKACA, PRKCA, PRKCE, PRODH, PRODH2, PRORP, PRR5L, PRUNE2, PRXL2A, PSAP, PSEN1, PSMB3, PSTK, PTCD1, PTCD2, PTCD3, PTCHD4, PTGES2, PTGR3, PTPMT1, PTPN11, PTRH1, PTRH2, PTS, PUS1, PUS10, PUSL1, PXMP2, PYCARD, PYCR1, PYCR2, PYROXD2, PYURF, QDPR, QRSL1, QSOX2, QTRT1, QTRT2, RAB10, RAB11B, RAB11FIP5, RAB1B, RAB21, RAB24, RAB32, RAB35, RAB3A, RAB3D, RAB40AL, RAB5C, RAB7A, RACK1, RAD51, RAD51C, RAI14, RALA, RANBP6, RAP1B, RARS1, RARS2, RBFA, RCC1L, RCN2, RDH13, RDH14, REM1, REXO2, RFK, RHOA, RHOT1, RHOT2, RICTOR, RIDA, RIMS3, RIPK3, RMDN1, RMDN3, RMND1, RNASEH1, RNASEL, RNF144B, RNF185, ROMO1, RPIA, RPL10, RPL10A, RPL13, RPL18, RPL18A, RPL23, RPL3, RPL30, RPL31, RPL32, RPL34, RPL35A, RPL36, RPL4, RPL5, RPL6, RPL7, RPL8, RPLP0, RPLP2, RPN1, RPN2, RPS10, RPS13, RPS14, RPS15A, RPS16, RPS17, RPS18, RPS19, RPS3, RPS6KA6, RPS6KB1, RPS8, RPS9, RPUSD2, RPUSD3, RPUSD4, RRBP1, RSAD1, RTKN, RTN4IP1, RUNDC3B, RUVBL2, SACM1L, SAMM50, SAR1A, SAR1B, SARDH, SARM1, SARS2, SAT2, SCARB2, SCCPDH, SCO1, SCO2, SCP2, SDHA, SDHAF1, SDHAF2, SDHAF3, SDHAF4, SDHB, SDHC, SDHD, SDR39U1, SECISBP2, SELENOO, SERAC1, SERHL2, SETD9, SFXN1, SFXN2, SFXN3, SFXN4, SFXN5, SH3BP5, SH3GLB1, SHC1, SHMT2, SIAH3, SIRT3, SIRT4, SIRT5, SLC11A2, SLC22A4, SLC25A1, SLC25A10, SLC25A11, SLC25A12, SLC25A13, SLC25A14, SLC25A15, SLC25A16, SLC25A18, SLC25A19, SLC25A2, SLC25A20, SLC25A21, SLC25A22, SLC25A23, SLC25A24, SLC25A25, SLC25A26, SLC25A27, SLC25A28, SLC25A29, SLC25A3, SLC25A30, SLC25A31, SLC25A32, SLC25A33, SLC25A34, SLC25A35, SLC25A36, SLC25A37, SLC25A38, SLC25A39, SLC25A4, SLC25A40, SLC25A41, SLC25A42, SLC25A43, SLC25A44, SLC25A45, SLC25A46, SLC25A47, SLC25A48, SLC25A5, SLC25A51, SLC25A52, SLC25A53, SLC25A6, SLC27A1, SLC27A2, SLC27A3, SLC30A9, SLC35B3, SLC35E1, SLC35F6, SLC37A4, SLC44A1, SLC44A5, SLC8A3, SLC8B1, SLC9A6, SLC9B2, SLIRP, SLIT3, SMCP, SMDT1, SMIM12, SMIM20, SMIM8, SMURF1, SMYD5, SNAP29, SNCA, SND1, SNPH, SOD1, SOD2, SPART, SPATA18, SPATA19, SPATA20, SPATA2L, SPCS2, SPG7, SPHKAP, SPNS1, SPR, SPRYD4, SPSB3, SPTLC2, SQOR, SRBD1, SRC, SRPRB, SSBP1, SSR4, STAR, STARD13, STARD7, STAT3, STOML2, STX17, STXBP1, SUCLA2, SUCLG1, SUCLG2, SUGCT, SUOX, SUPV3L1, SURF1, SYBU, SYNJ2BP, TACO1, TAF3, TAL2, TAMM41, TANC2, TANGO2, TARS2, TAT, TBC1D15, TBC1D32, TBC1D9, TBC1D9B, TCAIM, TCHP, TCIRG1, TDRD7, TDRKH, TECR, TEFM, TERT, TEX47, TFAM, TFB1M, TFB2M, TFRC, THAP3, THEM4, THEM5, THG1L, THNSL1, TIMCC, TIMM10, TIMM10B, TIMM13, TIMM17A, TIMM17B, TIMM21, TIMM22, TIMM23, TIMM23B, TIMM29, TIMM44, TIMM50, TIMM8A, TIMM8B, TIMM9, TIMMDC1, TK2, TM9SF4, TMBIM6, TMED10, TMED9, TMEM11, TMEM126A, TMEM126B, TMEM141, TMEM143, TMEM144, TMEM14C, TMEM160, TMEM177, TMEM186, TMEM223, TMEM242, TMEM256, TMEM263, TMEM65, TMEM69, TMEM70, TMLHE, TMTC1, TMTC3, TMX1, TMX2, TOMM20, TOMM20L, TOMM22, TOMM34, TOMM40, TOMM40L, TOMM5, TOMM6, TOMM7, TOMM70, TOP1MT, TOP3A, TP53AIP1, TPI1, TPP1, TRABD, TRAF6, TRAP1, TRIAP1, TRIM42, TRIT1, TRMT10C, TRMT11, TRMT2B, TRMT5, TRMT61B, TRMU, TRNT1, TRPC4AP, TRUB2, TSFM, TSPO, TSPOAP1, TST, TSTD1, TTC19, TTC24, TTC32, TUBA1A, TUBB, TUBB3, TUFM, TUSC2, TUSC3, TWNK, TXN2, TXNDC12, TXNRD2, TYMP, TYMS, UBA1, UBE2H, UBE2N, UBE3B, UBIAD1, UBL4B, UCP1, UCP2, UCP3, UNG, UQCC1, UQCC2, UQCC3, UQCC4, UQCC5, UQCR10, UQCR11, UQCRB, UQCRC1, UQCRC2, UQCRFS1, UQCRH, UQCRQ, USP30, USP34, USP42, USP54, USP9Y, VAMP1, VAPB, VARS1, VARS2, VAT1, VDAC1, VDAC2, VDAC3, VIM, VPS13A, VPS13D, VRK2, VWA8, WARS2, WASF1, WDR31, WDR81, WSB1, WSCD1, WSCD2, XAF1, XPNPEP3, XRCC3, YARS2, YBEY, YIF1B, YJEFN3, YME1L1, YRDC, YWHAE, YWHAH, YWHAQ, YWHAZ, ZBED8, ZDHHC8, ZNG1B, ZZEF1
Column: mmc1.xlsx-IMPI_mito_genes-TableS1_The_mitochondrial_function_related_genes
Caption: Table S1

Genes (1608): AADAT, AARD, AARS2, AASS, ABAT, ABCA13, ABCA8, ABCA9, ABCB10, ABCB6, ABCB7, ABCB8, ABCC12, ABCD1, ABCD3, ABCE1, ABCF2, ABCG2, ABHD10, ABHD11, ABHD16A, ACAA1, ACAA2, ACACB, ACAD10, ACAD11, ACAD8, ACAD9, ACADL, ACADM, ACADS, ACADSB, ACADVL, ACAT1, ACBD3, ACLY, ACO2, ACOD1, ACOT1, ACOT13, ACOT2, ACOT7, ACOT8, ACOT9, ACP6, ACSF2, ACSF3, ACSL1, ACSL3, ACSL4, ACSL5, ACSL6, ACSM1, ACSM2A, ACSM2B, ACSM3, ACSM4, ACSM5, ACSM6, ACSS1, ACSS3, ACTB, ACTN1, ACYP2, ADCK1, ADCK2, ADCK5, ADCY10, ADGB, ADGRL2, ADHFE1, ADO, ADPRS, AFG1L, AFG2A, AFG3L2, AGK, AGMAT, AGPAT4, AGPAT5, AGXT, AGXT2, AIFM1, AIFM3, AK2, AK3, AK4, AKAP1, AKAP10, AKR1B1, AKR1B15, AKR1C4, AKR7A2, AKT1, ALAS1, ALAS2, ALDH18A1, ALDH1B1, ALDH1L1, ALDH1L2, ALDH2, ALDH3A2, ALDH4A1, ALDH5A1, ALDH6A1, ALDH7A1, ALDH9A1, ALG5, ALKBH1, ALKBH3, ALKBH7, AMACR, AMBRA1, AMPD2, AMT, ANGEL2, ANKRD44, ANKRD61, ANTKMT, ANXA1, ANXA10, ANXA2, ANXA6, AP2B1, AP2M1, APEX1, APEX2, APOO, APOOL, APTX, ARG1, ARG2, ARGLU1, ARL2, ARL2BP, ARL8B, ARMC1, ARMC10, ARMCX1, ARMCX2, ARMCX3, ARMS2, ASAH1, ASAH2, ASB9, ASPDH, ASPNAT, ASS1, ATAD1, ATAD3A, ATAD3B, ATCAY, ATG2B, ATG4D, ATIC, ATP13A1, ATP5F1A, ATP5F1B, ATP5F1C, ATP5F1D, ATP5F1E, ATP5IF1, ATP5MC1, ATP5MC2, ATP5MC3, ATP5ME, ATP5MF, ATP5MG, ATP5MGL, ATP5MJ, ATP5MK, ATP5PB, ATP5PD, ATP5PF, ATP5PO, ATP6V1A, ATP7B, ATPAF1, ATPAF2, ATPSCKMT, ATRNL1, AUH, AURKAIP1, BAD, BAG2, BAG5, BAIAP3, BAK1, BAX, BBC3, BBOX1, BCAT1, BCAT2, BCKDHA, BCKDHB, BCKDK, BCL2, BCL2L1, BCL2L13, BCLAF3, BCO2, BCS1L, BDH1, BLID, BLOC1S1, BLOC1S2, BLTP3A, BLTP3B, BNIP1, BNIP3, BNIP3L, BOLA1, BOLA3, BPHL, BPNT1, BRI3BP, BRINP3, BSG, C14orf119, C15orf61, C15orf62, C19orf12, C1QBP, C2orf69, C5orf63, C6orf136, C8orf82, CA5A, CA5B, CALR, CALU, CANX, CAPN10, CAPRIN2, CARD19, CARS2, CBR4, CCDC127, CCDC182, CCDC191, CCDC51, CCDC90B, CCS, CCT6A, CCT7, CD38, CDC25C, CDIPT, CDK1, CDK5RAP1, CEBPZOS, CEND1, CEP89, CERK, CFAP91, CHCHD1, CHCHD10, CHCHD2, CHCHD3, CHCHD4, CHCHD5, CHCHD6, CHCHD7, CHDH, CIBAR1, CIMAP2, CISD1, CISD2, CISD3, CKMT1A, CKMT1B, CKMT2, CLIC1, CLIC4, CLIC5, CLPB, CLPP, CLPX, CLTC, CLUH, CLYBL, CMC1, CMC2, CMC4, CMPK2, CNKSR3, CNP, CNPY2, COA1, COA3, COA4, COA5, COA6, COA7, COA8, COASY, COMT, COMTD1, COQ10A, COQ10B, COQ2, COQ3, COQ4, COQ5, COQ6, COQ7, COQ8A, COQ8B, COQ9, COX10, COX11, COX14, COX15, COX16, COX17, COX18, COX19, COX20, COX4I1, COX4I2, COX5A, COX5B, COX6A1, COX6A2, COX6B1, COX6B2, COX6C, COX7A1, COX7A2, COX7A2L, COX7B, COX7B2, COX7C, COX8A, COX8C, COXFA4, COXFA4L2, CPOX, CPS1, CPT1A, CPT1B, CPT2, CRACDL, CRAT, CREB1, CRLS1, CRY1, CRYAB, CRYZ, CS, CSE1L, CSKMT, CTPS2, CTU1, CTU2, CUEDC1, CUL2, CUTA, CYB5A, CYB5B, CYB5R1, CYB5R3, CYBC1, CYC1, CYCS, CYP11A1, CYP11B1, CYP11B2, CYP1A1, CYP24A1, CYP27A1, CYP27B1, D2HGDH, DACT2, DAOA, DAP3, DARS2, DBI, DBT, DCAF5, DCAKD, DCXR, DDIT4, DDOST, DDT, DDX28, DDX3X, DECR1, DELE1, DENND2D, DEPP1, DEPTOR, DGLUCY, DGUOK, DHFR2, DHODH, DHRS1, DHRS2, DHRS3, DHRS4, DHRS7, DHRS7B, DHTKD1, DHX30, DHX32, DIABLO, DISC1, DLAT, DLD, DLST, DMAC1, DMAC2, DMAC2L, DMGDH, DMPK, DNA2, DNAAF9, DNAJA1, DNAJA3, DNAJC11, DNAJC15, DNAJC19, DNAJC28, DNAJC30, DNAJC4, DNAJC5, DNLZ, DNM1L, DNM3, DNMT1, DNMT3A, DOCK8, DOK4, DOK6, DPYSL4, DTNB, DTYMK, DUS2, DUSP18, DUSP21, DUSP26, DUT, EARS2, ECH1, ECHDC1, ECHDC2, ECHDC3, ECHS1, ECI1, ECI2, ECSIT, EEF1B2, EEF1G, EEF2, EFHD1, EIF4EBP2, ELAC2, EMC2, EMC8, ENDOG, ENO1, ENOSF1, ENTREP2, EPDR1, EPRS1, ERAL1, ERCC6L2, ESR2, ESYT1, ETF1, ETFA, ETFB, ETFBKMT, ETFDH, ETFRF1, ETHE1, EVI5L, EXD2, EXOG, FAAH, FADS1, FADS2, FAHD1, FAHD2A, FAHD2B, FAM162A, FAM171B, FAM185A, FAM194C, FAM222A, FANCG, FARS2, FASTK, FASTKD1, FASTKD2, FASTKD3, FASTKD4, FASTKD5, FBXL12, FBXL4, FBXO17, FDPS, FDX1, FDX2, FDXR, FECH, FEN1, FGFR1OP2, FH, FHIT, FHL1, FIS1, FKBP10, FKBP11, FKBP2, FKBP4, FKBP8, FLAD1, FLVCR1, FMC1, FOXRED1, FPGS, FSIP2, FTH1, FTL, FTMT, FUNDC1, FUNDC2, FXN, G0S2, GADD45GIP1, GALK2, GANAB, GAPDH, GARS1, GATB, GATC, GATD3, GATM, GCAT, GCDH, GCSH, GDAP1, GDAP1L1, GDPD1, GFER, GFM1, GFM2, GGPS1, GHITM, GJA1, GK, GK2, GLDC, GLOD4, GLOD5, GLRX2, GLRX5, GLS, GLS2, GLUD1, GLUD2, GLUL, GLYAT, GLYCTK, GM2A, GMFB, GMPPB, GMPR, GNB1, GNG5, GOLPH3, GOT2, GPAM, GPAT2, GPD1, GPD2, GPT2, GPX1, GPX4, GRAMD4, GRHPR, GRPEL1, GRPEL2, GRSF1, GSE1, GSR, GSTA4, GSTK1, GSTM4, GSTP1, GSTZ1, GTPBP10, GTPBP3, GTPBP6, GTPBP8, GUF1, GUK1, HACD3, HACL2, HADH, HADHA, HADHB, HAGH, HARS2, HAX1, HCCS, HDDC2, HDHD3, HDHD5, HEATR1, HEATR6, HEBP1, HELZ2, HEMK1, HIBADH, HIBCH, HIGD1A, HIGD2A, HINT2, HK1, HK2, HK3, HKDC1, HMGCL, HMGCS2, HNRNPK, HOGA1, HPDL, HRK, HSCB, HSD17B10, HSD17B8, HSD3B2, HSDL1, HSDL2, HSP90AA1, HSP90AB1, HSP90B1, HSPA1A, HSPA5, HSPA8, HSPA9, HSPB1, HSPD1, HSPE1, HTD2, HTRA2, HYOU1, IARS2, IBA57, ICA1L, IDE, IDH1, IDH2, IDH3A, IDH3B, IDH3G, IDNK, IER5L, IFI27, IFI6, IFIT3, IMMP1L, IMMP2L, IMMT, IMPA2, ISCA1, ISCA2, ISCU, ISOC2, ITGA3, IVD, KARS1, KCNJ1, KCNJ11, KCNMA1, KGD4, KIAA0930, KIAA1191, KIAA2013, KIF1B, KLHDC9, KLHL29, KLK6, KMO, KRT5, KYAT1, KYAT3, L2HGDH, LACTB, LACTB2, LAMC1, LAMTOR3, LAP3, LARS2, LDHD, LETM1, LETM2, LETMD1, LIAS, LIG3, LIPT1, LIPT2, LMAN1, LONP1, LRPPRC, LRRC10, LRRC24, LRRC28, LRRC59, LRRK1, LRRK2, LSS, LYPLA1, LYPLAL1, LYRM1, LYRM2, LYRM4, LYRM7, LYRM9, LYSMD2, M1AP, MACROD1, MAIP1, MALSU1, MAOA, MAOB, MAPK1, MAPK11, MAPK12, MAPK3, MARCHF5, MARS2, MAVS, MCAT, MCCC1, MCCC2, MCCD1, MCEE, MCL1, MCU, MCUB, MCUR1, MDH2, ME2, ME3, MECR, METAP1D, METTL15, METTL17, METTL8, METTL9, MFF, MFN1, MFN2, MGARP, MGME1, MGST1, MGST3, MICOS10, MICOS13, MICU1, MICU2, MICU3, MIEF1, MIEF2, MIGA1, MIGA2, MIMS1, MIMS2, MIPEP, MISO1, MIX23, MLEC, MLX, MLXIP, MLYCD, MMAA, MMAB, MMACHC, MMADHC, MMUT, MOBP, MOCS1, MOGS, MORN1, MPC1, MPC2, MPG, MPST, MPV17, MPV17L2, MRM1, MRM2, MRM3, MRPL1, MRPL10, MRPL11, MRPL12, MRPL13, MRPL14, MRPL15, MRPL16, MRPL17, MRPL18, MRPL19, MRPL2, MRPL20, MRPL21, MRPL22, MRPL23, MRPL24, MRPL27, MRPL28, MRPL3, MRPL30, MRPL32, MRPL33, MRPL34, MRPL35, MRPL36, MRPL37, MRPL38, MRPL39, MRPL4, MRPL40, MRPL41, MRPL42, MRPL43, MRPL44, MRPL45, MRPL46, MRPL47, MRPL48, MRPL49, MRPL50, MRPL51, MRPL52, MRPL53, MRPL54, MRPL55, MRPL57, MRPL58, MRPL9, MRPS10, MRPS11, MRPS12, MRPS14, MRPS15, MRPS16, MRPS17, MRPS18A, MRPS18B, MRPS18C, MRPS2, MRPS21, MRPS22, MRPS23, MRPS24, MRPS25, MRPS26, MRPS27, MRPS28, MRPS30, MRPS31, MRPS33, MRPS34, MRPS35, MRPS5, MRPS6, MRPS7, MRPS9, MRRF, MRS2, MSRA, MSRB2, MSRB3, MSTO1, MTARC1, MTARC2, MTCH1, MTCH2, MTCP1, MTERF1, MTERF2, MTERF3, MTERF4, MTFMT, MTFP1, MTFR1, MTFR1L, MTFR2, MTG1, MTG2, MTHFD1, MTHFD1L, MTHFD2, MTHFD2L, MTHFS, MTIF2, MTIF3, MTO1, MTPAP, MTRES1, MTRF1, MTRF1L, MTRFR, MTX1, MTX2, MTX3, MUL1, MUTYH, MYCBP, MYG1, MYH10, MYH9, MYL10, MYL6, MYO19, MYOM2, NADK2, NAGS, NAPG, NARS2, NAV2, NAXD, NAXE, NBR1, NDUFA1, NDUFA10, NDUFA11, NDUFA12, NDUFA13, NDUFA2, NDUFA3, NDUFA5, NDUFA6, NDUFA7, NDUFA8, NDUFA9, NDUFAB1, NDUFAF1, NDUFAF2, NDUFAF3, NDUFAF4, NDUFAF5, NDUFAF6, NDUFAF7, NDUFAF8, NDUFB1, NDUFB10, NDUFB11, NDUFB2, NDUFB3, NDUFB4, NDUFB5, NDUFB6, NDUFB7, NDUFB8, NDUFB9, NDUFC1, NDUFC2, NDUFS1, NDUFS2, NDUFS3, NDUFS4, NDUFS5, NDUFS6, NDUFS7, NDUFS8, NDUFV1, NDUFV2, NDUFV3, NEU4, NFS1, NFU1, NGB, NGRN, NIF3L1, NIPSNAP1, NIPSNAP2, NIPSNAP3A, NIPSNAP3B, NIT1, NIT2, NKTR, NLN, NLRX1, NME1, NME1-NME2, NME3, NME4, NME6, NMNAT3, NNT, NOA1, NOL3, NOL7, NOMO1, NOX4, NQO1, NR3C1, NSUN3, NSUN4, NT5DC2, NT5DC3, NT5M, NUBPL, NUCB2, NUDT13, NUDT19, NUDT2, NUDT6, NUDT8, NUDT9, OAS1, OAT, OCIAD1, OCIAD2, OGDH, OGDHL, OGG1, OGT, OMA1, OPA1, OPA3, OSGEPL1, OTC, OTULIN, OTX2, OXA1L, OXCT1, OXCT2, OXLD1, OXNAD1, OXR1, OXSM, P2RY1, P2RY12, P4HA1, P4HB, PABPC5, PACS2, PAICS, PAIP2B, PAK5, PAM16, PANK2, PAPSS1, PAPSS2, PARK7, PARL, PARP1, PARS2, PC, PCBD2, PCCA, PCCB, PCK2, PCMT1, PDE12, PDE2A, PDF, PDHA1, PDHA2, PDHB, PDHX, PDIA3, PDK1, PDK2, PDK3, PDK4, PDP1, PDP2, PDPR, PDSS1, PDSS2, PET100, PET117, PGAM5, PGAP4, PGK1, PGRMC2, PGS1, PHB1, PHB2, PHKA1, PHYHIPL, PHYKPL, PIF1, PIN4, PINK1, PISD, PITRM1, PJVK, PKM, PLD6, PLGRKT, PLIN5, PLPBP, PMAIP1, PMPCA, PMPCB, PNKD, PNKP, PNPLA4, PNPLA8, PNPO, PNPT1, POLDIP2, POLG, POLG2, POLRMT, POR, PPA2, PPIB, PPIF, PPM1K, PPOX, PPP1CC, PPP1R12B, PPP1R14A, PPP1R15A, PPP1R27, PPTC7, PRDX1, PRDX2, PRDX3, PRDX4, PRDX5, PRDX6, PRELID1, PRELID2, PRELID3A, PRELID3B, PREPL, PRIMPOL, PRKACA, PRKCA, PRKCE, PRODH, PRODH2, PRORP, PRR5L, PRUNE2, PRXL2A, PSAP, PSEN1, PSMB3, PSTK, PTCD1, PTCD2, PTCD3, PTCHD4, PTGES2, PTGR3, PTPMT1, PTPN11, PTRH1, PTRH2, PTS, PUS1, PUS10, PUSL1, PXMP2, PYCARD, PYCR1, PYCR2, PYROXD2, PYURF, QDPR, QRSL1, QSOX2, QTRT1, QTRT2, RAB10, RAB11B, RAB11FIP5, RAB1B, RAB21, RAB24, RAB32, RAB35, RAB3A, RAB3D, RAB40AL, RAB5C, RAB7A, RACK1, RAD51, RAD51C, RAI14, RALA, RANBP6, RAP1B, RARS1, RARS2, RBFA, RCC1L, RCN2, RDH13, RDH14, REM1, REXO2, RFK, RHOA, RHOT1, RHOT2, RICTOR, RIDA, RIMS3, RIPK3, RMDN1, RMDN3, RMND1, RNASEH1, RNASEL, RNF144B, RNF185, ROMO1, RPIA, RPL10, RPL10A, RPL13, RPL18, RPL18A, RPL23, RPL3, RPL30, RPL31, RPL32, RPL34, RPL35A, RPL36, RPL4, RPL5, RPL6, RPL7, RPL8, RPLP0, RPLP2, RPN1, RPN2, RPS10, RPS13, RPS14, RPS15A, RPS16, RPS17, RPS18, RPS19, RPS3, RPS6KA6, RPS6KB1, RPS8, RPS9, RPUSD2, RPUSD3, RPUSD4, RRBP1, RSAD1, RTKN, RTN4IP1, RUNDC3B, RUVBL2, SACM1L, SAMM50, SAR1A, SAR1B, SARDH, SARM1, SARS2, SAT2, SCARB2, SCCPDH, SCO1, SCP2, SDHA, SDHAF1, SDHAF2, SDHAF3, SDHAF4, SDHB, SDHC, SDHD, SDR39U1, SECISBP2, SELENOO, SEPTIN4, SERAC1, SERHL2, SETD9, SFXN1, SFXN2, SFXN3, SFXN4, SFXN5, SH3BP5, SH3GLB1, SHC1, SHMT2, SIAH3, SIRT3, SIRT4, SIRT5, SLC11A2, SLC22A4, SLC25A1, SLC25A10, SLC25A11, SLC25A12, SLC25A13, SLC25A14, SLC25A15, SLC25A16, SLC25A18, SLC25A19, SLC25A2, SLC25A20, SLC25A21, SLC25A22, SLC25A23, SLC25A24, SLC25A25, SLC25A26, SLC25A27, SLC25A28, SLC25A29, SLC25A3, SLC25A30, SLC25A31, SLC25A32, SLC25A33, SLC25A34, SLC25A35, SLC25A36, SLC25A37, SLC25A38, SLC25A39, SLC25A4, SLC25A40, SLC25A41, SLC25A42, SLC25A43, SLC25A44, SLC25A45, SLC25A46, SLC25A47, SLC25A48, SLC25A5, SLC25A51, SLC25A52, SLC25A53, SLC25A6, SLC27A1, SLC27A2, SLC27A3, SLC30A9, SLC35B3, SLC35E1, SLC35F6, SLC37A4, SLC44A1, SLC44A5, SLC8A3, SLC8B1, SLC9A6, SLC9B2, SLIRP, SLIT3, SMCP, SMDT1, SMIM12, SMIM20, SMIM8, SMURF1, SMYD5, SNAP29, SNCA, SND1, SNPH, SOD1, SPART, SPATA18, SPATA19, SPATA20, SPATA2L, SPCS2, SPG7, SPHKAP, SPNS1, SPR, SPRYD4, SPSB3, SPTLC2, SQOR, SRBD1, SRC, SRPRB, SSBP1, SSR4, STAR, STARD13, STARD7, STAT3, STOML2, STX17, STXBP1, SUCLA2, SUCLG1, SUCLG2, SUGCT, SUOX, SUPV3L1, SURF1, SYBU, SYNJ2BP, TACO1, TAF3, TAFAZZIN, TAL2, TAMM41, TANC2, TANGO2, TARS2, TAT, TBC1D15, TBC1D32, TBC1D9, TBC1D9B, TCAIM, TCHP, TCIRG1, TDRD7, TDRKH, TECR, TEFM, TERT, TEX47, TFAM, TFB1M, TFB2M, TFRC, THAP3, THEM4, THEM5, THG1L, THNSL1, TIMCC, TIMM10, TIMM10B, TIMM13, TIMM17A, TIMM17B, TIMM21, TIMM22, TIMM23, TIMM23B, TIMM29, TIMM44, TIMM50, TIMM8A, TIMM8B, TIMM9, TIMMDC1, TK2, TM9SF4, TMBIM6, TMED10, TMED9, TMEM11, TMEM126A, TMEM126B, TMEM141, TMEM143, TMEM144, TMEM14C, TMEM160, TMEM177, TMEM186, TMEM223, TMEM242, TMEM256, TMEM263, TMEM65, TMEM69, TMEM70, TMLHE, TMTC1, TMTC3, TMX1, TMX2, TOMM20, TOMM20L, TOMM22, TOMM34, TOMM40, TOMM40L, TOMM5, TOMM6, TOMM7, TOMM70, TOP1MT, TOP3A, TP53AIP1, TPI1, TPP1, TRABD, TRAF6, TRAP1, TRIAP1, TRIM42, TRIT1, TRMT10C, TRMT11, TRMT2B, TRMT5, TRMT61B, TRMU, TRNT1, TRPC4AP, TRUB2, TSFM, TSPO, TSPOAP1, TST, TSTD1, TTC19, TTC24, TTC32, TUBA1A, TUBB, TUBB3, TUFM, TUSC2, TUSC3, TWNK, TXN2, TXNDC12, TXNRD2, TYMP, TYMS, UBA1, UBE2H, UBE2N, UBE3B, UBIAD1, UBL4B, UCP1, UCP2, UCP3, UNG, UQCC1, UQCC2, UQCC3, UQCC4, UQCC5, UQCR10, UQCR11, UQCRB, UQCRC1, UQCRC2, UQCRFS1, UQCRH, UQCRQ, USP30, USP34, USP42, USP54, USP9Y, VAMP1, VAPB, VARS1, VARS2, VAT1, VDAC1, VDAC2, VDAC3, VIM, VPS13A, VPS13D, VRK2, VWA8, WARS2, WASF1, WDR31, WDR81, WSB1, WSCD1, WSCD2, XAF1, XPNPEP3, XRCC3, YARS2, YBEY, YIF1B, YJEFN3, YME1L1, YRDC, YWHAE, YWHAH, YWHAQ, YWHAZ, ZBED8, ZDHHC8, ZNG1B, ZZEF1
Column: mmc1.xlsx-IMPI_mito_genes-Unnamed_1
Caption: Table S1

Paper: PMC9732315 (part 2 of 2)
